Paper: PMC4174341
Gene lists read by software from the paper's tables and supplementary files (Rummagene). Names were converted to human gene symbols, whatever the organism studied; row order is not kept.

Column: nihms602366.nxml--gene_closest_gene
Caption: **Table 1**  Association of gene variants in central MHC with HIV-related Kaposi’s sarcoma in HIV-positive men enrolled in the Multicenter AIDS Cohort StudyZNRD1-AS1TRIM31HCG18HLA-EDHX16NFKBIL1LTATNFAIF-1, NCR3GPANK1LY6G6CMSH5-SAPCD1VARSTNXBTAP1, TAPSAR1TAP1PSMB9PSMB9, HLA-DMBHLA-DMBHLA-DMABRD2HLA-DPA1VPS52WDR46ZBTB22
Genes (19): BRD2, DHX16, GPANK1, HLA-DMA, HLA-DMB, HLA-DPA1, HLA-E, LTA, LY6G6C, NFKBIL1, PSMB9, TAP1, TNF, TNXB, TRIM31, VARS1, VPS52, WDR46, ZBTB22
